Paper: PMC13712289
Gene lists read by software from the paper's tables and supplementary files (Rummagene). Names were converted to human gene symbols, whatever the organism studied; row order is not kept.

Column: mmc1.pdf-4-PIK3CA
Genes (27): ACVR1B, AURKB, AXL, BRAF, BRSK2, CLK1, EIF2AK3, HIPK1, IRAK1, IRAK4, JAK3, MAP2K1, MAP3K19, MAP3K9, MAP4K1, MAP4K4, MAPK8, MARK1, MARK4, PAK2, PIM1, PLK2, SIK2, TAOK1, TEK, ULK2, WEE1
